Paper: PMC10616101
Source: Rummagene, which extracts columns of genes from supplementary tables. Genes are given as human symbols even where the study used another organism, and not in the table's order.

Column: 41598_2023_Article_46057.nxml--Gene
Caption: of Kla, we investigated the role of DEKlaGs in HCC prognosis. A total of **1**  Thirty-two candidate prognostic moleculesLRRC1MMP9MTFR2NR6A1NT5DC2NUDT17OSBP2PPFIA4PTPRNRNASEH2ARNF157RUSC1SCRIBSFNSSR2UNC119B
Genes (16): ANKRD13B, ARHGEF37, BBS1, BCL9, CELSR3, CIB2, DAGLA, DNMT3B, EGLN3, GBA1, HDAC11, IQCC, KCNN1, LAPTM4B, LIMK1, LRP4

Column: 41598_2023_Article_46057.nxml--Gene_1
Genes (16): LRRC1, MMP9, MTFR2, NR6A1, NT5DC2, NUDT17, OSBP2, PPFIA4, PTPRN, RNASEH2A, RNF157, RUSC1, SCRIB, SFN, SSR2, UNC119B
